Gene lists read by software from the paper's tables and supplementary files (Rummagene). Names were converted to human gene symbols, whatever the organism studied; row order is not kept.

Genes (5): TNFRSF8 ERBB2 TNFRSF17 CD22 CD33
Column: JEV2-10-e12070.nxml--Molecular_target
Caption: Administration (FDA), five of them for haematological malignancies and four for solid tumours (Table **1**)  The FDA approved antibody‐drug conjugates (ADCs)CD33CD30CD22CD79bBCMAHER2Nectin‐4Trop‐2

Paper: PMC7881363
